Gene lists read by software from the paper's tables and supplementary files (Rummagene). Names were converted to human gene symbols, whatever the organism studied; row order is not kept.

Genes (21): DNAJC10 CASQ1 TXNDC5 ERP27 PDILT AGR3 TMX3 AGR2 PDIA5 PDIA3 ERP29 PDIA4 ERP44 TMX1 TXNDC12 P4HB PDIA6 TMX2 TMX4 PDIA2 CASQ2
Column: 1479-7364-6-6.nxml--Gene_name; 1479-7364-6-6.nxml--Unnamed_0
Caption: composition outside of the TRX fold. Phylogenetic analysis, presented as a dendrogram in Figure **2**  Amino acid similarity between human PDI proteins, as reported using EMBOSS Water Pairwise Alignment Algorithm (http://www.ebi.ac.uk/Tools/psa/emboss_water/)AGR2AGR3CASQ1CASQ2DNAJC10ERP27ERP29ERP44P4HBPDIA2PDIA3PDIA4PDIA5PDIA6PDILTTMX1TMX2TMX3TMX4TXNDC5TXNDC12

Paper: PMC3500226
